Source: Rummagene, which extracts columns of genes from supplementary tables. Genes are given as human symbols even where the study used another organism, and not in the table's order.

Genes (37): MSX2, MYB, ETS1, NANOG, SOX17, HPRT1, TBX6, DLX5, FOXA2, ZIC3, SOX9, PAX7, GSC, SOX5, TBXT, GTF3A, GBX2, ID2, EOMES, TFCP2L1, PAX3, FOXD3, KLF4, RPL13, SOX10, GAPDH, NGFR, SP5, ZIC1, SOX2, CXCR4, LIN28A, MIXL1, SNAI2, MSX1, PAX8, MYC
Column: NIHMS1658338-supplement-1.xlsx-Sheet1-Supplemental_Table_1
Caption: (Applied Biosystems). Primer concentration of 300 nM was used. Primer sequences are listed in **Supplemental Table 1**

Paper: PMC7932500
